Source: Rummagene, which extracts columns of genes from supplementary tables. Genes are given as human symbols even where the study used another organism, and not in the table's order.

Genes (13): TLR7, TLR2, TLR5, TLR4, TLR3, RIGI, SAMHD1, TLR6, TLR1, TLR8, TLR10, TLR9, TMC6
Column: 13567_2025_1475_MOESM1_ESM.docx-0-Name

Paper: PMC11889777
